Paper: PMC6947155
Source: Rummagene, which extracts columns of genes from supplementary tables. Genes are given as human symbols even where the study used another organism, and not in the table's order.

Column: jcm-08-02131-s001.xlsx-Hoja1-Gene_Symbol
Caption: Click here for additional data file
Genes (31): ANKRD1 ATAD2 AXL BLM CCN1 CCN2 CCNE2 CDC25A CDC6 CENPI CENPK DDAH1 DIAPH3 DSCC1 DTL ESCO2 EXO1 FAM111B FANCI FSTL1 GINS1 GINS2 HELLS LMNB1 MCM10 MCM6 MYBL1 POLE2 RAD51AP1 SLIT2 THBS1
